Paper: PMC8886631
Gene lists read by software from the paper's tables and supplementary files (Rummagene). Names were converted to human gene symbols, whatever the organism studied; row order is not kept.

Column: fnut-09-801712.nxml--Unnamed_0
Caption: As shown in **Table 4**  The effect of different alkali mixtures on the coefficient of intestinal digestibility of WCS in vitroCA1CA2CA3AC1AC2AC3CO groupNP group
Genes (6): ADCY1, ADCY2, ADCY3, CA1, CA2, CA3
